Paper: PMC9724243
Source: Rummagene, which extracts columns of genes from supplementary tables. Genes are given as human symbols even where the study used another organism, and not in the table's order.

Column: ijmsv19p2033.nxml--Gene_Symbol
Caption: in the development of HCC. These downregulated circRNAs in HCC are listed in Table **2**  The down-regulated circRNAs in HCCTIMP3TET1/5hmCp21RCAN1NPTX1NOR1ISM1SHPRHMAPK14EMTPCK1NRP1; ABL2PI3K/AKT and Wnt/β-catenin pathwaysBAK1DAB2IP
Genes (11): MBNL3, ABCB10, PLAC8, SMAD2, SHPRH, SETD3, TRIM33, MTO1, SMARCA5, ADAMTS14, ADAMTS13

Column: ijmsv19p2033.nxml--Competitive_mRNA
Genes (10): PCK1, RCAN1, MAPK14, SHPRH, ISM1, TCEAL1, BAK1, DAB2IP, NPTX1, TIMP3
